Paper: PMC12065053
Gene lists read by software from the paper's tables and supplementary files (Rummagene). Names were converted to human gene symbols, whatever the organism studied; row order is not kept.

Column: PAPT-98-342.nxml-TABLE_1-Unnamed_0
Genes (7): C9, C5, C6, C7, C2, C3, C4A
